Paper: PMC12847848
Gene lists read by software from the paper's tables and supplementary files (Rummagene). Names were converted to human gene symbols, whatever the organism studied; row order is not kept.

Column: 41419_2025_8342_MOESM2_ESM.docx-1-Gene
Genes (6): SOX2, CD44, PROM1, POU5F1, GAPDH, CAMK1D
